Paper: PMC2859933
Source: Rummagene, which extracts columns of genes from supplementary tables. Genes are given as human symbols even where the study used another organism, and not in the table's order.

Column: pone.0010337.s011.txt--Table_S2_MiRNAs_which_are_twofold_dysregulated_and_their_target_genes_sorted_by_significance
Caption: with a p-value less than 0.05. These genes are each potential targets of miRNAs. **Table S2**  MiRNA's which are twofold dysregulated and their dysregulated target-genes, sorted by significance.(0.04 MB TXT)  Click here for additional data file
Genes (327): ZNF155, GADD45A, IKZF2, RIOX2, CDH6, THBS1, CARHSP1, NFATC2, DPH5, HRC, CDH3, RNASE7, VASN, AKR1C2, CEP162, RPL22, FCGR1A, ZBTB10, SLC34A1, HCK, ODF2, PLA2G5, LYN, MRTFB, CAPRIN2, PARVG, KANK1, FBXO15, FXYD3, NAMPT, COL4A1, CH25H, DCN, CYP2J2, ZFP36L2, PTPRC, TMOD1, PAWR, RIN2, PRPSAP1, OVOL2, HCLS1, TIMP1, TEKT1, LAIR1, YARS1, SLC25A25, SIK2, TLR2, REG3A, PER1, CDKN1A, USP5, ADCY7, DUSP8, SOCS3, TMPRSS3, IL13RA1, BAG3, ATG7, SLC25A2, CSF2RA, CLIC5, TDRD3, MAFF, RBMS1, APIP, AIF1, SLC11A1, COL4A2, DDX17, COL1A2, CHST7, ATP1B3, F3, AHNAK, CCNC, HMOX2, SOX1, TAGLN, XDH, MIB2, NLRP3, IFITM3, LRRC8C, EARS2, RNASE6, LRRN2, KRT17, PRKD2, BLVRA, ADAM30, CCNL1, ITGB3, ICAM1, XPO7, CLEC11A, ESS2, ANPEP, BNIPL, ADGRG1, PIM1, MED12, PDCL, RUNX1, ZSCAN21, NPAS4, CSF3R, PHKB, SKP2, EGR2, ZNF133, ATP6V0D2, HDAC5, RIPK2, KRT5, DMD, CDK16, ARHGAP22, ZYX, FSTL3, INSM1, ACTC1, CYBA, CCR1, SULT2A1, IPO9, MICA, GCKR, KIF5B, FCGR2A, RND3, FCER1G, ACOT9, NHERF1, FPR1, JAG1, PIK3R3, RPS13, DHFR, LST1, XPO5, HOXC10, HIF1AN, RGS10, CDKN1C, POLG, DBNL, MYOZ2, MAPKAPK2, KAT5, AKAP13, HSPB8, CENPF, CD44, RPLP1, AKAP3, IL10, PKN2, SRR, CDC42EP4, ZFP36, BRWD1, TRIM35, ADAM22, SIRT5, ATXN1, INTS7, MAN1A2, HAMP, MDM4, GM2A, HCST, TF, SRGN, SCARA3, MED28, PITPNC1, PLD1, LRRC1, HYDIN, MEIS1, ZAP70, WNT2B, TLE3, ZNF91, TCEA2, POLR1C, DSE, NTHL1, TOM1L1, CEBPD, MED6, ZNF350, NODAL, JUNB, FUS, FAM110B, TNFRSF1A, FES, SVIL, RPL35A, CNOT2, TBXAS1, MTBP, PICALM, ARRB1, HLA-DPB1, SNX1, FBXW5, TRPM7, IFIT2, GALNT2, PIGG, CRTC2, FEZF2, ZFPM1, ADAMTS9, KYAT1, DDO, TGFB1, PDLIM4, CXCL16, CLIC1, FAN1, FCGR3B, LRRC37A3, GART, MPO, ARHGAP8, IRAK3, CLEC7A, BMAL2, ALG1, FOXP2, TYRO3, PIK3CB, RAC2, DBF4B, ENTPD1, PLCE1, P2RX7, SLITRK2, GJB1, ALDH1L1, MKLN1, CNDP2, GFPT1, SAT1, SHMT1, BTG2, TGDS, IL7R, ACOX1, TCF7L1, TRIM15, HDGF, UPF3A, ACOX3, COX5A, CUL4B, ADAM28, COG4, FZD5, NDE1, PIPOX, ACTA2, NSD1, ENSA, AKNA, MSI2, PRKCQ, LY86, SAG, FGL2, HACD1, TRIM66, ASXL1, CXCL14, YBX3, ABCD2, GALK1, SLC7A7, CCR10, HAPLN3, FOSB, BRD4, LIMK2, LAPTM5, PNKP, RPS24, KMT5B, HDAC7, IRF1, DNAH17, NCF2, C1QTNF5, FZD1, OTUD7B, CDK18, IL4R, SERPINA1, AP4B1, FRAS1, PDPN, DNAJB5, RDH10, IL6, TNFAIP3, HLA-DRB1, OVOL1, HYI, JAK3, CYP2U1, COX10, PPP1R18, ARHGEF2, BBS9, TYROBP, KIF2C, SLC29A2, GADD45B, AFDN, RPL36AL, EIF4EBP1, OXTR, ZNF326
